Source: Rummagene, which extracts columns of genes from supplementary tables. Genes are given as human symbols even where the study used another organism, and not in the table's order.

Genes (235): COXFA4, STX1A, GRIK2, CARMIL1, SCAMP3, RTF1, USP46, CACHD1, NOVA1, MARCKS, KAT2B, CPEB2, CLINT1, EIF4EBP2, RAB11FIP1, MYEF2, ATP11C, UXS1, CSMD3, TMTC4, UBL3, ANGPT2, FZD7, CHN2, PDS5B, FNDC3B, AP1G1, RIN2, YTHDC1, CASD1, PDE3B, SIRT1, KCNH5, ACTG1, RAB14, NEDD9, EYA3, NUFIP2, SATB2, PLCB1, CITED2, GARRE1, TRIM2, SRGAP1, CBFB, KRAS, BACH2, MIER3, ADPGK, PALS1, ADAMTS9, ZDHHC9, FBXO28, FBXO11, ACSL1, SMG7, SENP7, CALU, TACC1, PLCE1, XRN1, ADAM19, TBPL1, MSL2, SEMA6A, YTHDF2, SMAD3, AKAP12, DGCR8, TM9SF4, SPATS2, SQLE, ADD3, HSD17B11, PPP3CA, APPBP2, UBA6, MDFIC, MMD, HIC2, ZCCHC2, RTN3, FOXO1, LPAR1, INO80, SIAH1, TACC2, ERLIN1, MAP3K3, CLDN11, MYO5A, SPSB4, DYRK1A, SEL1L, DLG2, RTKN, SEMA3A, CCDC93, ESRRG, ABR, TSC22D1, LOX, PXN, IVNS1ABP, GGT7, CHN1, CCNJ, LIN9, CLTC, AKAP9, RAPH1, MRTFB, TLN2, NECAP1, LENG8, AP3S1, SLC25A25, ZBTB10, PTGFR, PAN2, ATP1B1, NFAT5, ARPC5, HIVEP3, FRMD5, ADGRB3, GLIS1, CCNL1, DOCK3, DUSP6, MGRN1, PLCL2, ESCO1, ERG, ANLN, VASN, EZH2, HS3ST1, FLI1, PCNA, NIPBL, FN1, RASA1, PHC2, SPOPL, ACVR1B, TIRAP, ZNF423, PPP1R15B, QKI, GABARAPL2, ACBD3, FNDC3A, NUAK1, ATXN2, SNX27, ACVR2A, NET1, ZNF800, PSMF1, SCMH1, RNF216, NR3C2, SGMS1, RGS7, MED1, TBC1D15, IRS1, MAP4K4, FBXO22, ERRFI1, CDC37L1, HNF1B, RSPO1, RAP2C, REEP1, ACTB, GPM6A, MPZL2, BTBD3, PJA2, LAMC1, SLITRK4, NAA50, EIF4A2, SLC31A1, SLITRK6, KLF12, CALCRL, CSTF3, LRP1, KDM2B, CDR2L, EHMT1, VSNL1, YWHAG, RBM47, CTNNBIP1, ELMO1, EPB41L5, SLC38A2, PDCD4, LCOR, REV3L, RBM39, FBN2, MAPK8IP1, CANX, WAPL, TRAK2, AMOT, SORBS1, PPM1D, SACM1L, WDR48, NR4A2, ST18, ARHGAP24, FLNB, CCDC25, ACSL4, SLC71A2, DDX5, DMXL2, STT3A, PRKCE, FEM1C, ZFYVE9, PSD3, CDH11, DACH1, FRK, KIF21A, STAG2, SBF2
Column: 3458227.f11.docx-0-Target_Gene_symbols
Caption: Supplementary Table S11: Cardiovascular disease-associated microRNAs which interacted with differentially expressed exosomal circRNAs and their potential targets in comparison of AMI and control  Click here for additional data file

Genes (85): ACYP2, CTCF, TXNDC5, PCDHA5, PAK1, SVOP, ELK3, ISCU, TMEM109, MEOX2, MET, TRPS1, EVI5L, PLPPR1, NLK, TLK2, MSI2, NHS, SEMA6D, NR3C2, STAG2, BANP, ZCCHC17, SLC44A2, DNER, RGS7, EIF1, RFX3, SPOPL, RUNX1T1, PLXNC1, N4BP1, FOXJ3, ACTR1A, DAG1, CNPY2, ELL2, ING5, PPM1B, WRNIP1, SLITRK3, YWHAZ, SH3GL3, AP1G1, PITX2, ARMCX2, DAGLA, MEF2C, CELF3, ATRX, TSPYL5, RARB, MPP2, PCDHA10, FOXP1, KMT5B, RALA, RAP1A, CREB5, HMGA2, SASH1, HIPK1, ZEB2, LRRTM1, FOXN2, RASA1, DAAM1, GNAI3, IRF2, CDC37L1, TOX, DAZAP1, DMRT3, COPS2, DBX2, FLRT3, ESRRG, FOXQ1, GLCE, EPAS1, RBM45, PCDHA7, CRKL, NRCAM, PCDHA1
Column: 3458227.f13.docx-0-miRNAs
Caption: Supplementary Table S13: Cardiovascular disease-associated microRNAs which interacted with differentially expressed exosomal circRNAs and their potential targets in comparison of AMI and CAD  Click here for additional data file

Genes (83): MED12L, INA, SLC10A3, RBM45, ZNF22, PPM1A, HK1, VAMP2, POU4F1, PBX3, HNRNPF, NPAS2, TRIM41, OSBPL6, HIRA, TNPO3, CRTC1, TMCC1, CDK13, PTPRM, SEMA3C, PPP6C, CLASP1, SS18, MLLT3, YWHAQ, NPY2R, CANX, FKBP1A, CPEB1, CD4, SHISA7, SYVN1, SH3GLB1, FOXJ2, CAB39, ACSL1, ZNF385A, PCDHA3, FNDC3A, TCF12, MECP2, STC1, DBN1, DHDDS, ZIC3, LHFPL3, MAT2A, CDH2, KIF16B, UBE2G1, HIVEP2, CYRIA, FERMT2, RPS6KA4, AP3M1, VCL, SNCB, EIF3J, JAG1, POGZ, BMPR1A, MUC13, EP300, LMAN2L, UBE2J1, MIER3, CALN1, ENAH, SIAH1, KCNS3, RHOBTB1, KLHL36, ERBB4, USP25, PCDHA11, ZC3H7B, MEF2D, GRK6, PPP2R5E, DTNA, ANKRD13A, PCDHA6
Column: 3458227.f13.docx-0-Target_Gene_symbols

Genes (84): CYRIB, PPP2R2C, PCDHA12, LMO3, HECTD2, AZIN1, WASF1, YTHDF3, TIMP3, RO60, SLC16A1, ZER1, MIER3, DPY30, TMEM184B, USP1, CNTNAP1, VCF1, IPO7, AKAP9, DLST, TMEM106B, B4GALT2, PAIP2, CAV1, NRP1, NRK, FBXO11, ZFPM2, TOMM70, EGR1, ARID4B, CTNND2, FNDC5, RHOG, UHRF2, SMG7, SP3, MYO10, DPYSL4, YPEL5, SEC61A1, HIPK1, ZDHHC15, PCDHA9, AGFG1, PAN3, LRATD2, RYR3, MYLIP, PKIA, FOS, PCDHA2, IGF2BP2, SLC25A33, CDH20, GALNT7, ZEB2, MAPK8IP3, MMP16, TAF5, RBM24, LRRC55, MAPK10, ARPC5, GRB2, MEX3C, TSC1, NR3C1, AHCYL2, TMEM45B, ELAPOR2, LCP2, CAPRIN1, PSIP1, VAPB, RAB18, CREBBP, AKT3, ARID4A, NAP1L5, IGF2BP3, ZMYM4, TUSC3
Column: 3458227.f13.docx-0-Target_Gene_symbols_1

Genes (166): TUT4, XPO1, TPO, ERC1, ZC3H18, DNAJC7, DNTTIP2, PDLIM5, TBCEL, CMTM7, CHD9, ETS1, LYN, RBL1, CFLAR, ASPH, HIBADH, NUMB, PCMTD1, ZC3H6, WDR1, OGA, SHOC2, NEMF, DHTKD1, ARHGAP5, RASGRF2, KIF5B, EPS15, EIF4G3, STX16, AKT3, TNRC6C, LRP6, BARD1, SNX27, BRWD1, UBQLN1, ZNF148, MIMS1, GATAD2A, STK39, NUP54, CLIP4, THSD1, SUPT20H, NEIL3, XYLT1, KMT2C, IREB2, AKR1E2, ERBB2, ZBTB35, RPTOR, CNST, DGKD, MFSD8, UTRN, DYNC1LI1, ITPR2, WNK1, DDX17, MCTP2, RAB11FIP1, OXCT1, SAMD3, ELF2, DGKE, MAPK1, SENP6, SMARCA2, TPST1, FLI1, SMARCC1, ABR, TNK2, RNF111, ZNF362, DOCK11, STX6, SP140L, RAD23B, SH3KBP1, RSF1, BRAP, CCDC125, KMT2E, PRKCB, R3HDM1, ZFY, IQGAP1, QSER1, DNAJC16, SP100, RBM33, RBM39, HDAC9, JCAD, KRABD5, ZNF638, SHPRH, TXNDC16, SFMBT2, ELK4, DNMT1, HMG20A, SLC25A24, REPS2, SLC8A1, PRKCH, MAP3K5, PAN3, CDK13, TBC1D14, SRBD1, DYNC1H1, SCAF11, PHC3, PARP12, MAN1A2, UBR2, CEP43, QRICH2, AFF1, TCFL5, UBE4B, ANKRD13C, ZNF577, TMEM164, GDI2, CCDC7, ATM, PUM1, PPP1R12A, ATF6B, ARCN1, EPSTI1, NUCB1, POLI, CDH23, PLCG2, CREBBP, AGGF1, EHMT1, MAP7D1, MYO1F, SCLT1, ZRANB1, CPQ, SETD2, SSH2, CTCF, YAF2, CHD2, HP1BP3, AASS, MAGI1, CAMK1D, ATAD2, RPRD1B, MAML2, KDM4B, RIMS1, TSHZ2, EMILIN2, BDP1
Column: 3458227.f3.docx-0-GeneName
Caption: Supplementary Table S3: Differentially expressed exosomal circRNAs based on the screening criteria of fold change ≥1 and P < 0.05 in comparison of CAD and control  Click here for additional data file

Genes (20): STX16, KRABD5, CHD2, MAP7D1, R3HDM1, DHTKD1, RPRD1B, DNMT1, SENP6, MAML2, IQGAP1, BRWD1, TPO, TPST1, DGKE, QSER1, RBM39, SRBD1, PUM1, RSF1
Column: BMRI2022-3458227.nxml--Parental_genes
Caption: AMI group (Figure 1(c)) and the top 20 differentially expressed circRNAs are shown in **Table 3**  The top 20 differentially expressed exosomal circRNAs in AMI group compared with the CAD groupMAP7D1RBM39QSER1DHTKD1TPST1MAML2ZNF720STX16IQGAP1R3HDM1DGKERSF1BRWD1SENP6PUM1RPRD1BCHD2DNMT1TPOSRBD1

Genes (223): FCHO2, IFI30, UTRN, MKLN1, OXNAD1, SRBD1, ATM, CPQ, PREX2, ODR4, CHD9, REPS2, ZC3H14, SLC15A4, SOX13, HNRNPM, INTS6L, CLIP4, CREBBP, ZBTB11, NHLRC2, CDK13, TMEM184B, PTBP3, CANX, PMS1, DNAH14, EXOC5, ABR, PCCA, PCM1, OGA, RBM39, SH3KBP1, YAF2, DYNC1LI1, ELMOD3, KATNAL1, BAZ1A, ERC1, MORC1, DYRK1A, ANKIB1, TSHZ2, RIMS1, UBAP2, STK10, FLI1, MAST3, YEATS2, POLR2A, EIF4G3, FARP2, RC3H2, IKZF1, SMC3, PKM, DCAF5, CHD2, QSER1, HPS5, CWF19L2, ZKSCAN1, SMARCC1, GATAD2A, USP33, ELF2, SMYD3, ROCK1, AASS, PANK2, IRAK3, KATNAL2, MYO9A, FKBP5, ABI1, KIF15, WDR37, VPS13B, ZCCHC7, PKN2, DOCK1, UBE4B, UBQLN1, SLBP, SP100, UBXN4, ZFY, SH2B3, ZNF362, LCOR, BDP1, CCDC18, TBC1D14, PHF21A, ASH1L, CSPP1, HABP4, RBM4B, UXS1, EPSTI1, TPO, MBNL1, NEK4, LPGAT1, GMEB1, CNST, HUWE1, CDC42BPB, ZNF346, UBR2, TCFL5, AKT3, RSU1, HTT, ATAD2, ECSIT, CHD6, KMT2C, CAPRIN1, PRKCB, TAX1BP1, PLOD2, AGTPBP1, BARD1, CMTM7, DGKD, PER2, ELK4, ADD3, LYST, MYCBP2, WHAMM, PPM1B, HIPK3, AUTS2, TNK2, TIMMDC1, BANP, RSF1, WDR41, PSD3, BACE2, EIF2AK4, PARP12, PPHLN1, SIRT5, MCTP2, MPP7, FOXP1, RAB3IP, SLC25A24, PPP2R2D, IQGAP1, SNX27, MIA2, PHF14, FBF1, CHST15, ME2, SP140L, ARHGEF10, LDLR, NEMF, PRKDC, PHACTR2, ARHGAP10, PUM1, PRKACB, VPS13A, ZNF577, SAFB, RPS6KC1, EMB, CCDC180, ZGRF1, QRICH2, RASA1, AMY2B, STIL, FAM114A2, OXCT1, MED13, XRN1, PCMTD1, MINDY3, ZUP1, TNPO3, PTK2, CCDC7, ATF6B, RASGRF2, KDM4B, DDX17, ARCN1, SPI1, PPP6R3, LRBA, GOLM1, CCDC91, SAMD3, OPTN, NCOA3, CYFIP2, GOLIM4, RNF19A, KIF5B, TENT2, LUC7L3, AFF4, NSD1, MYBL1, GDI2, HYCC1, CEP162, OMA1, SGMS1, ANKRD55, MAPK1, MTCL2, MIGA1, KRABD5, NLK
Column: 3458227.f2.docx-0-GeneName
Caption: Supplementary Table S2: Differentially expressed exosomal circRNAs based on the screening criteria of fold change ≥1 and P < 0.05 in comparison of AMI and control  Click here for additional data file

Genes (605): PCNA, NPY2R, HAPLN1, KIF16B, ELMO1, PDCD4, RAP2C, TMCC1, RYR3, DBX2, DLG2, E2F7, MPP2, SH3GLB1, QKI, HIVEP3, PPP3CA, FOS, HOXC6, PAK1, UBE2J1, DCUN1D4, ANLN, FRK, GRIK2, ZCCHC17, NR4A2, UHRF2, PXN, TRAK2, TBC1D15, FEM1C, PHC2, CPEB3, CREBBP, HMGA2, CTNNBIP1, ESRRG, RBM45, H3-3B, LRRTM1, MYT1, PSD3, TACC1, EBF3, GOLM1, PDGFRA, STAG1, RPS6KA4, FOXO1, ZNF22, HIPK1, CAB39, SLITRK1, ACVR1, CDS1, CCNL1, WASHC4, STC1, KCNA6, PCDHA5, ACSL1, LRRC55, AKIRIN1, SFRP1, GABARAPL2, APPBP2, SATB2, UBE2F, ANK3, ISCU, SENP7, RTN3, REV3L, CSMD3, CALCRL, TOX, RGS1, NRK, CYRIA, SRGAP1, MED14, NEDD9, GSPT1, GLIS1, SS18, DNAJC13, STT3A, PSMA1, MAT2A, CDC42BPB, HOXA10, NABP1, CPEB2, RO60, FRS3, ROR1, PKIA, NGFR, NIPBL, SCMH1, LCOR, FNDC5, FAM184A, VCF1, PCDHA12, SLCO5A1, CELF3, INA, DOT1L, NPTX2, EPB41L5, CTCF, CLTC, DLST, EP300, ANO4, NLK, PCDHA9, TGIF1, PLCB1, ARF6, CAPRIN1, LCP2, DGCR8, GNAI3, RNF139, PEDS1, LENG8, DUSP6, PDE3B, ZCCHC24, PPP1R15B, NCOA7, AMOT, TLN2, GLCE, SPATS2, IRF2, KDM6A, PTPRM, TSC22D1, ATP6V1B2, WEE1, PCDHA11, MDGA1, CADM1, BRSK1, RETREG3, SBF2, FBXO11, YWHAG, WASF1, USP25, PPIF, ARHGAP12, DKK2, CNPY2, ACTB, EGFR, INPP5J, MAPK14, KLF12, SIRT1, LPAR1, EGR1, MYEF2, ING5, PALS1, SLITRK4, BACH2, NXT2, SNAP25, CLCN3, NEDD4, VASN, CCDC93, CREB1, FNDC3A, PAN2, SLC38A2, RGL2, ARID4B, MEX3C, PLCL2, SMAD3, OPA1, GNS, FBXW7, LRP1, ERRFI1, ADGRB3, TMUB1, CARMIL1, SACM1L, TRIM2, PAPPA, NAA50, RBM24, CRTC1, CASD1, PLXND1, ZFHX4, EYA3, ISL1, FRMD5, FLNB, ACSL4, MBNL2, PAQR9, ADCY6, BAG2, SLC71A2, AHCYL2, STX16, AKAP9, RNF144A, ELK3, UBE2W, MEOX2, ATP1B1, EN2, PTGFR, KPNA3, ACTG1, MYLIP, FZD7, FBXO22, STAG2, CSTF3, SVOP, MYO10, POU3F2, NRBF2, MAPK8IP1, PDIA5, GPAM, RAPH1, EYA1, EIF1, CHN2, SH3RF1, ANK2, LITAF, CCDC25, DMXL2, ATXN2, COXFA4, TMTC4, YTHDF2, BCL3, NR5A2, PAIP2, NEUROD6, DAAM1, SCAMP3, CDC37L1, LPAR6, PDE7B, MGRN1, MED1, IRS1, SEMA6A, PANK1, DNAJC27, MAPK10, NRXN1, DMRT3, UNKL, REPS1, MSL2, RBM47, MAP3K3, ZFPM2, HNRNPF, FBN2, HOXA5, UNC5D, ARFGEF1, CDR2L, PDHX, MARCKS, KAT2B, LIMK1, TM9SF4, DDX5, ZNF800, EIF4EBP2, HORMAD2, PSIP1, WSB1, AUH, ATP11C, RTF1, HIC2, WBP2, MRTFB, MEPCE, SLC7A11, ERLIN1, FNDC3B, ORC5, GNG12, ADD3, AP3S1, KCNH5, PCDHA2, IL6R, RIN2, CACHD1, FERMT2, RUNX1T1, DLL4, ADAM19, EIF4A2, KDM2B, ACVR2A, GPD1L, TRPS1, CANX, NRCAM, UBE2D1, OTULIN, FOXP1, DYRK1A, YPEL5, ERBB4, SS18L1, SLC31A1, NEK6, BEX3, ZDHHC15, SOCS6, CDH11, DACH1, SNX27, CHN1, STK39, MEIS2, CLINT1, USP1, SEL1L, MECP2, ZZZ3, CDH5, AP1G1, POU4F1, BTBD3, FOXJ2, RSPO1, BCORL1, LAMC1, COL4A5, CCNJ, PTGER4, RNGTT, UBA6, PITX2, FOSB, ELAPOR2, RTKN, ACTR1A, LIN9, GOSR2, FLRT3, ID2, NECAP1, SIAH1, ADORA2B, KIF21A, NXF1, SPOPL, CSF1, SNCB, FOXN2, PPM1D, CCDC71, TLK2, GRK6, SEMA3C, TCF12, ARPC5, SLC6A1, FOXJ3, E2F6, HK1, MIER3, PLCE1, KBTBD8, INSM2, EZH2, TMEM9B, NETO1, KCMF1, RASA1, SORBS1, CBFA2T3, ZFYVE9, POGZ, UXS1, NUAK1, PSMF1, NRIP1, TIMP3, MMD, NFAT5, TNPO3, FBXO28, CEMIP, GATA2, CDK18, STX1A, SQLE, CTNND2, EPAS1, FN1, WDR48, IGF2BP2, USP46, RGS7, SLITRK6, NFE2L2, TMEM109, CAV1, ZCCHC2, ZBTB10, LOX, OSBPL6, RARB, TMTC2, ABR, TMEM45B, SEC61A1, KRAS, B4GALT3, HIRA, MATN3, RAB11FIP1, RCAN2, PCDHA10, PUM2, LYPD3, PDS5B, PRKCE, PCDHA3, JMJD1C, FLI1, ST18, AQP11, SPSB4, ADAMTS9, ACYP2, CACNA2D3, HNF1B, TMED5, ACVR1B, CACNB2, ARHGAP24, NEO1, SLC39A11, GRB2, CA10, ARID4A, PPP2R5E, SPRY2, RFX6, SLC25A33, ELL2, NHS, CALU, NOVA1, PCDHA1, DOCK3, SLC44A2, PPP1CC, CLDN11, IRF4, MAP4K4, CCNK, ARMC8, RYBP, PLPPR1, SH3GL3, STIMATE, DAGLA, REEP1, PLAG1, TLNRD1, SP3, ATXN10, MEF2C, ITSN2, CD4, RND3, VIP, ZER1, TMEM184B, SEMA3A, VCL, CITED2, XRN1, FOXP4, EDNRA, NUFIP2, HECTD2, MYO5A, CYP39A1, VAMP2, SLC25A25, MEF2D, ZNF385A, ITGA5, UBE2G1, RELN, WAPL, GALNT3, JADE2, CCM2, MED12L, IVNS1ABP, PJA2, EIF3J, LSM12, EDEM3, CNOT7, GGT7, UBL3, ZDHHC9, DCX, MDFIC, YWHAB, TIRAP, PCDHA6, GLTP, ACBD3, ESCO1, UBE2O, APAF1, FAM78A, PLK2, HS3ST1, HSD17B11, NR2F6, GARRE1, ERG, HOXB8, VAPB, NDUFS4, NR3C2, INO80, FBXO33, GPM6A, MPZL2, RALA, ZEB2, PPP6C, GFPT2, OTX2, SEMA6D, EYA4, HBEGF, PRICKLE2, FAM193B, SYVN1, NKAIN1, RAB14, EVI5L, LMAN2L, TBPL1, B4GALT2, DTNA, CNTNAP1, RFX3, RNF216, EHMT1, PCDHA7, FOXP2, MET, AGFG1, ABCA1, EHD3, SGPP1, SGMS1, ZHX1, ZNF423, NET1, TAPT1, ZDHHC17, YTHDC1, RBM39, SMG7, ANGPT2, NEURL4, DPYSL4, CBFB, JAG1, VSNL1, SLITRK3, CFDP1, NR1D2, TACC2, ADPGK, AKAP12, GALNT7, LBH
Column: 3458227.f12.docx-0-Target_Gene_symbols
Caption: Supplementary Table S12: Cardiovascular disease-associated microRNAs which interacted with differentially expressed exosomal circRNAs and their potential targets in comparison of CAD and control  Click here for additional data file

Genes (207): LNPEP, PTBP3, ERBIN, ITPR2, AFF1, QRICH2, PDS5A, CHD7, MYBL1, TMEM181, SP3, KMT2E, LRBA, ZMYM4, CNOT10, ANKRD12, SLBP, DGKE, HABP4, DOCK4, UBAP2, PPP2R2D, EMC2, SLK, ARID4B, TAX1BP1, FKBP8, FNDC3B, ZFAND6, RBM33, WDR41, ACTR3, EIF4E3, CSPP1, IL12RB1, ZKSCAN1, UTRN, CCDC91, OPTN, MPP7, APBB2, CTNNA1, NUCB1, MAP7D1, PREX2, AFTPH, HNRNPM, BMP2K, TTC13, KMT2C, KIF15, SEMA4B, CDH23, MAST3, HYCC1, TBCEL, SENP6, ASH1L, OGA, ETS1, PPM1B, FBXO7, SEC31A, GCN1, INTS6L, ZCCHC7, TASOR, SPPL3, MAP4K4, PPP3CC, PHF21A, UBE2K, SHPRH, UBXN4, NCOA3, DPYD, NDST3, PTK2, PUM1, SMARCC1, FAM114A2, TOP1, CEP43, VPS13A, ARHGAP5, SGMS1, TUT4, STK10, RNF19A, BRWD1, ELMOD3, LUC7L2, WDR37, GMEB1, PABPC1, TMEM164, NFIB, PARP8, CCDC47, ECSIT, MCTP1, MINDY3, RASA1, WHAMM, USPL1, ATAD2, DNMT1, RNF149, DDI2, ZNF362, MAPK8, SPG11, IRAK3, ERC1, TFEC, CWF19L2, MCTP2, R3HDM1, NCOR1, TCF20, ATM, EHMT1, STK39, HUWE1, ANO2, NEMF, PTPN12, MANBA, SCAP, MIA2, PRKDC, ABI1, EDEM3, AFF4, SIRT5, MKLN1, ARFGEF2, AGGF1, DNAJC5, MED13, TMEM184B, PPP1R12A, BRAP, ROCK1, BARD1, CRY2, CYFIP2, ME2, ZC3H7A, VPS13B, CASC3, DDX17, TNRC6C, DNAH14, TPST1, LUC7L3, SMYD3, PRDM2, PLCG2, BAZ1A, ADD3, CEP295, PRPF40A, CCDC7, BDP1, RNF115, PPP3CB, EPS15, BNC2, MYCBP2, PPP6R3, ERICH1, ACACA, ASPH, CANX, SLF1, PHF14, FYB1, SLC35D2, ZC3H18, SUPT5H, GRHPR, NEK4, PTPRM, ALS2, PAN3, SAMD3, BBX, CEP162, HTT, SAFB, CHD2, ZNF346, DCAF5, VPS35L, CAMK1D, ZNF514, TXNDC16, ZNF652, EXOC5, PRKCH, DOCK11, KMT5B, ZNF451, NHLRC2, PDHX, ZZZ3
Column: 3458227.f4.docx-0-GeneName
Caption: Supplementary Table S4: Differentially expressed exosomal circRNAs based on the screening criteria of fold change ≥1 and P < 0.05 in comparison of AMI and CAD  Click here for additional data file

Paper: PMC9547997
